Gene lists read by software from the paper's tables and supplementary files (Rummagene). Names were converted to human gene symbols, whatever the organism studied; row order is not kept.

Genes (6): IL10, IL6, IL1RN, CCL2, IRF6, VEGFA
Column: fmed-08-737859.nxml--Unnamed_0
Caption: pooled ARDS patient BAL was characterized with regards to inflammatory cytokine and LPS content (**Table 1**)  Characterization of pooled ARDS patient BALIL-6IL-8IL-1βIL-1raIL-10TNF-αVEGFMCP-1IFN-γLPSTotal protein

Paper: PMC8511446
